Source: Rummagene, which extracts columns of genes from supplementary tables. Genes are given as human symbols even where the study used another organism, and not in the table's order.

Genes (10): GAPDH, MLF1, COL6A2, COL6A1, RNF213, STAT1, FHL2, B2M, POSTN, FN1
Column: 12864_2023_Article_9493.pdf-4-Gene

Genes (20): CADM3, VEGFD, CCN1, HSD3B1, TCIM, CD24, HSD17B1, CCN4, IFITM2, TSC22D3, TAGLN, ECRG4, CEBPD, IFITM1, RPRM, CCL19, PHLDA1, CCN2, DHX58, CCN3
Column: 12864_2023_Article_9493.pdf-9-DEGs

Genes (20): RIPOR2, CCNB1, PIMREG, TAP2, LHCGR, BIRC2, DYNAP, TRAIP, TAGAP, NFIC, CD3D, ATAD2, GADD45B, IL2RA, IL1B, INIP, CCN1, DCSTAMP, TNXB, NASP
Column: 12864_2023_Article_9493.pdf-11-DEGs

Paper: PMC10332064
